Paper: PMC12775674
Source: Rummagene, which extracts columns of genes from supplementary tables. Genes are given as human symbols even where the study used another organism, and not in the table's order.

Column: thnov16p2665s1.pdf-14-VCAM-1
Genes (8): LMNA, NLRP3, CCL2, GSDMD, SELE, METTL14, METTL3, ICAM1

Column: thnov16p2665s1.pdf-16-Unnamed_0
Genes (5): KLF2, GAPDH, CD68, NLRP3, APOB
